Paper: PMC8921286
Gene lists read by software from the paper's tables and supplementary files (Rummagene). Names were converted to human gene symbols, whatever the organism studied; row order is not kept.

Column: 41598_2022_8336_MOESM1_ESM.docx-0-Target
Caption: CRC target genes, corresponding to 82 bioactive compounds in CKI (Fig. 2A,B, Supplementary Table **S1**)  Supplementary Information
Genes (34): ALK, ANP32A, AR, AURKA, AXIN1, BIRC5, CCND1, CDKN2A, CHEK1, CTNNB1, DAB2, DHFR, DICER1, DLC1, DNMT1, EGF, ERBB2, ERBB4, HOXB13, IGF1, IL10, IRF1, MAP2K2, MDM2, MMP1, MPO, MTOR, PLA2G2A, PTPRJ, TOP1, TP53, TP73, TYMS, UNG

Column: 41598_2022_8336_MOESM1_ESM.docx-1-Target_name
Caption: CRC target genes, corresponding to 82 bioactive compounds in CKI (Fig. 2A,B, Supplementary Table **S1**)  Supplementary Information
Genes (7): CCND1, CDKN2A, CTNNB1, EGF, ERBB2, MDM2, TP53

Column: 41598_2022_8336_MOESM1_ESM.docx-1-Target_name_1
Caption: CRC target genes, corresponding to 82 bioactive compounds in CKI (Fig. 2A,B, Supplementary Table **S1**)  Supplementary Information
Genes (7): AR, AURKA, CHEK1, DNMT1, IGF1, MTOR, TYMS
